Gene lists read by software from the paper's tables and supplementary files (Rummagene). Names were converted to human gene symbols, whatever the organism studied; row order is not kept.

Genes (644): L3MBTL4, CHD4, RIOX1, PHRF1, ASF1B, TMLHE, CEBPA, AIRE, TDRD3, ADAR, RAI1, TDRD6, KDM6A, SCML2, RAG2, KDM4B, G2E3, RIGI, TERB1, CDY1, ACVR1, NAB2, RBBP4, MLLT6, DMAP1, FTO, SNAI2, CDH2, PRMT6, FST, SMYD2, ZMYND8, SMARCD2, HDAC8, RCOR3, H1-3, BRCA1, HECTD4, BRD4, INO80C, CDK9, SAP130, PHF5A, HMGB1, TDRD1, PRDM11, SETDB2, TERF2, MTA1, TET3, BRD3, SMURF1, TET1, XBP1, ARID3C, SMARCA5, RAC1, SND1, TAF1L, TET2, ASXL2, MACROH2A1, MAF, BMP4, HELLS, JMJD8, SMARCE1, PARP8, CTBP1, NR2C2, UTY, KLF8, SMARCA2, WDR5, REL, UBR7, GPR132, ATAD2B, NOG, RELA, TDRKH, PLK1, CTBP2, SUPT16H, RBBP7, HLTF, UCHL5, RBBP5, MTAP, CXXC1, SUV39H2, GTF3C4, DNMT3L, FXR2, CBX7, KAT2B, CHD3, CBX8, DNAJC2, UBE3A, MBD2, ADAM23, CENPA, SNAP29, NELFA, HDAC9, CHD8, PHF21B, PRDM4, SOST, MYBL1, KAT2A, PRMT1, FMR1, JMJD7, KDM3B, HUWE1, JARID2, PARP4, MYCN, CHD2, MORF4L1, ELP3, EPC1, UBE2E1, FN1, BRD9, RIOX2, NAMPT, MYC, ARID3B, ESR1, DPF2, NFKB2, PARP1, POLR2A, PHF2, BMI1, ARID2, EIF4E, PHF7, PHF1, SETD7, NEDD4L, FLT3, FLI1, ASXL3, SMAD9, NFRKB, TCF19, FOXC2, PRMT3, TGFBR1, HAT1, TDRD7, PRKDC, BRWD3, PHC1, MBD4, KMT2A, TGFB1, LRP11, ZMYND11, RPS6KA4, BRD2, SETD2, STAT3, PHC2, SRCAP, MECOM, MYBL2, BRD1, CECR2, HECW2, PRMT7, TDRD9, TRIP12, HACE1, NSD1, SFMBT1, HMGB4, SFMBT2, H1-1, SAP30, KDM5C, RLIM, CEBPB, RNF20, PTEN, CARM1, CBX6, MYSM1, SIRT5, CTCFL, NCOA2, METTL2A, BRDT, GATA3, BRPF3, PHIP, MAVS, ADARB1, TYW5, SERPINE1, ACVR2A, DNMT3A, PRDM5, SMYD5, H2AZ1, SETD6, TWIST1, UHRF2, NEDD4, PRDM12, WWP1, PHF8, KDM5A, MYB, MTF2, RCOR1, HMGN2, MARCHF5, NCOA6, PRDM14, RORC, HDAC6, PARP3, PSMA3, METTL14, TADA2A, BCL6, RUNX1, BMPR2, KDM5B, HERC2, ING4, KMT5A, TWIST2, H2AX, MBD3L3, HDAC10, TGFBR2, TERF1, INO80B, CREBBP, TDRD5, IDH2, HERC1, INTS12, KDM7A, ACVR1B, HERC3, TAF1, KMT5B, VPS72, HERC4, JADE2, SETD5, TELO2, CSNK1A1, SIRT6, SOX9, PHF20L1, SMAD2, PELP1, IRF4, CBX3, PHF11, SETD3, SETDB1, SETD1B, SIN3A, CHD7, ZCWPW1, HDGFL1, MTA2, HRAS, SIRT4, JADE3, BMPR1A, TNFRSF1A, HMGN1, HMGB3, RUVBL2, CDYL, KMT2E, CDY1B, IDH1, PCGF6, CBX1, PYGO2, HMGB2, SCMH1, BRPF1, HDAC11, TDRD12, UHRF1, HIF1AN, RPH3A, L3MBTL1, PSIP1, ING1, SGF29, CSNK2A1, PRDM2, KDM4D, SMNDC1, RSF1, DPF3, CHD9, PRDM7, ZGPAT, DROSHA, PHF13, EHMT1, ING5, TFPT, TRIM66, AREL1, CBX5, METTL3, TP53BP1, NR4A3, DPF1, CHD5, TNFAIP3, MRM2, BPTF, SIRT7, ARID3A, BRD10, BAZ1B, GATA1, CDH1, PRMT5, PHC3, ATRX, ZEB2, DIDO1, H1-2, KAT8, NR4A1, KDM2A, NR1H3, EP400, IRF7, JMJD1C, P2RY6, STK4, CHD1, HMGN5, CHRAC1, TERF2IP, PHF10, KMT2C, NRIP1, SMARCA1, NCOA4, MBD6, SP100, PARP2, HECTD1, ACTR8, EIF4A1, INO80D, SETBP1, CDC42, L3MBTL2, HMG20B, YEATS4, AR, KDM4A, MYCL, SNAPC4, ACVRL1, KDM2B, SP110, ATF2, FTSJ3, MLLT10, MCRS1, HASPIN, EHMT2, SMURF2, CHD6, BRD7, ACTA2, RIPK2, SETMAR, SIRT2, HECW1, PHF19, SPEN, TCF4, HDAC2, MSH6, TCF3, ATAD2, SMARCAL1, PRDM15, BRMS1, TRADD, DOT1L, ARID5A, ATAT1, EZH2, DNMT3B, JMJD6, KDM4E, SUDS3, PHF23, TRIM24, H3-4, CLOCK, IRF3, HDAC4, ID2, PRDM10, BMPR1B, ACVR2B, PCGF5, SETD1A, PHF21A, PIM1, SIRT1, RNF2, HERC6, FBXO11, HDGF, MBD3, NCOA5, TERT, TRIM28, EP300, A1CF, ASH1L, RPS6KA5, CHAF1B, SCML1, NSUN2, NCOR1, BRAF, RCOR2, MBD1, L3MBTL3, KDM8, SMYD4, SMAD1, SMAD4, SMAD3, PRDM8, NRAS, CTCF, KDM1B, JMJD4, DNAJC1, KAT6B, CDK1, HDAC3, NCOA1, CBX4, ZZZ3, BAZ2A, BAZ2B, ACTL6B, HDGFL2, ITCH, AKAP1, CENPW, KDM4C, PHF20, HR, MTOR, RB1, ARID4A, MXI1, SSRP1, CTNNB1, RUVBL1, ING2, PRDM13, REST, CDYL2, PHF12, PRDM1, BCDIN3D, CHAF1A, TAF3, LBR, VIM, EED, TRDMT1, PRMT9, MYD88, JAK2, ASXL1, EWSR1, IRF5, PRMT2, SMARCA4, SMARCB1, TICAM1, ARID4B, HECTD3, ASF1A, MST1, BRMS1L, KDM6B, DCAF1, TDRD10, TOPORS, TP53, KRAS, GSC, HMGA2, KAT5, SMYD1, TADA2B, STK31, MBTD1, KAT6A, RNF40, HCFC1, HSPBAP1, ASH2L, CBX2, METTL1, LEFTY1, JADE1, PCGF1, SMARCC1, TRRAP, ID1, TCF20, H1-5, ARID1A, NR1H2, MEPCE, KMT5C, MBD3L1, SMAD6, PHF14, SNAI1, SMN1, HDGFL3, DNMT1, SIRT3, PRDM16, ING3, BAZ1A, UBE3B, ARID1B, SUV39H1, SMARCD1, KAT7, UBE3C, RORA, SRM, HDAC7, SMYD3, KDM5D, NR4A2, RNF31, SP140, SMARCD3, SMARCAD1, HECTD2, DICER1, NSD3, AICDA, ATR, PWWP2B, HMGN3, PWWP2A, MPHOSPH8, SFPQ, ZCWPW2, STAT4, TBX21, RING1, PRDM6, IKZF2, SMAD7, DIMT1, CDY2A, KDM3A, NCOR2, ACTR5, BRWD1, ARID5B, DMTF1, HMGA1, ACTR6, SAP30L, FOXP3, ATF3, ZEB1, RELB, SP140L, HDAC1, NCOA3, GLYR1, INO80E, MBD3L2, SUZ12, KDM1A, H1-4, RNMT, STAT1, PCGF2, CEBPG, HERC5, SMARCC2, BTD, TGS1, ACTL6A, CHRD, H1-6, PHF6, PRMT8, BMP2, SHPRH, IKZF4, CMTR1, PYGO1, INO80, PRDM9, BRD8, HENMT1, EGFR, NSD2, SMAD5, PBRM1, EZH1, AURKB, SETD4, FBXO10, HDAC5, TRIM33, NFKB1, OGT, RNF17, PHF3, MBD5
Column: pone.0183679.s005.xlsx-Sheet1-gene
Caption: hit calling at the level of genes rather than individual shRNA hits (Fig 2B, **S2 Table**)  shRNA counts.(XLSX)  Click here for additional data file

Genes (62): CDC42, KMT5B, TAF1, EIF4E, BRD4, ATF2, KAT6A, PHF1, CTBP1, SMAD2, TRRAP, HCFC1, ZEB2, H1-4, TRADD, SMYD3, SETD3, SIN3A, HACE1, PRDM11, CARM1, MYC, SETD5, TICAM1, JMJD1C, EGFR, BAZ1B, STK4, TET2, OGT, ARID1A, EP300, RUVBL2, SMARCA4, SCML1, NRAS, NFKB2, PRDM4, NSD1, SMARCB1, PHF12, TNFRSF1A, JMJD6, RBBP7, TDRD7, KDM3B, TDRD12, CHD4, CECR2, UBE2E1, HDAC5, ATAT1, PWWP2A, PRDM2, IDH1, PRKDC, PSMA3, FOXC2, RUNX1, MTOR, JADE1, ARID3A
Column: pone.0183679.s006.xlsx-v5-S5_Table_Overview_of_the_top_10_hits_in_the_different_contrasts_and_modes
Caption: aimed to identify mediators and suppressors of macrophage polarization (Fig 2, Table 1 and **S3 Table**)  Overview of the top 10 hits in the different contrasts and modes.(XLSX)  Click here for additional data file

Genes (89): IL22, LIF, BMP7, IL1RN, CXCL11, VEGFA, IL11, CCL5, IFNG, IL13, BMP6, TNFRSF11B, IL7, B2M, CXCL10, LTB, CXCL9, C5, IL24, CCL18, IL18, NODAL, IL16, IL27, IL17A, LTA, HPRT1, OSM, TNF, CXCL12, MSTN, XCL1, BMP2, CCL2, IL6, TNFSF13B, CCL22, CCL13, CCL8, CXCL13, SPP1, TGFB2, RPLP0, FASLG, CXCL8, IL5, CCL21, CCL24, IL2, CCL7, BMP4, ACTB, GAPDH, SLC25A16, CCL11, CCL1, IL9, CCL3, IL17F, IL15, IL10, CD40LG, TNFSF10, THPO, IL1B, CCL20, MIF, CXCL1, GPI, IFNA2, IL1A, IL23A, CX3CL1, CSF2, CCL17, PPBP, IL4, CSF3, ADIPOQ, IL3, CXCL16, IL12A, CCL19, CSF1, CXCL2, CNTF, IL12B, CXCL5, IL21
Column: pone.0183679.s007.xlsx-data-reporter
Caption: analyzed mRNA expression levels of genes relevant for innate immune response (Fig 4B and **S4 Table**)  qPCR Ct values.(XLSX)  Click here for additional data file

Paper: PMC5570424
